Gene lists read by software from the paper's tables and supplementary files (Rummagene). Names were converted to human gene symbols, whatever the organism studied; row order is not kept.

Genes (15): TIA1, FOXP1, LMO2, MME, DNTT, CD7, PAX5, CR2, CD8A, CD19, FCER2, CD5, GCSAM, TNFRSF8, TP53
Column: NIHPP2024.07.02.24309792V1-supplement-1.pdf-2-Unnamed_0

Genes (14): PDCD1, PTPRC, CD8A, DPP4, CD7, CD22, CD4, CD19, CD38, CD2, MME, NCAM1, CD14, CD5
Column: NIHPP2024.07.02.24309792V1-supplement-1.pdf-4-Kappa

Paper: PMC11245087
